Paper: PMC7586955
Gene lists read by software from the paper's tables and supplementary files (Rummagene). Names were converted to human gene symbols, whatever the organism studied; row order is not kept.

Column: FEBS-287-4150.nxml--Pseudokinase
Caption: homologues, EphA7 in the case of EphA10 and EphB1 in the case of EphB6 **2**  Reported phosphorylation sites in vertebrate pseudokinases. Phosphorylation site data were harvested from PhosphoSitePlus™ version 6.5.8 (phosphosite.org, Jan 2020), and conserved sites of phosphorylation of interest identified by shotgun phosphoproteomics are shown, with human numbering and position in the pseudokinase noted where appropriate. For several of these sites, notably the juxtamembrane phosphorylation sites in EphB6 (several of which are absent in EphA10), experimental evidence has confirmed the potential importance of Ser, Thr or Tyr phosphorylation. It is likely that focused analysis of these pseudokinases in different species and cell types, and under different experimental conditions, will reveal additional phosphorylation sites. In most cases, further experimentation is also needed to confirm phosphorylation and to identify potential ‘upstream’ kinases in each caseEphA10EphB6TRIB1TRIB2TRIB3STK40/Sgk495PSKH1PSKH2
Genes (5): TRIB2, PSKH1, TRIB3, TRIB1, PSKH2
